Paper: PMC5381575
Gene lists read by software from the paper's tables and supplementary files (Rummagene). Names were converted to human gene symbols, whatever the organism studied; row order is not kept.

Column: evw254.nxml--Gene
Caption: the outgroup (table 2). Distributions of variable sites across codon positions for each gene (**table 3**)  Distribution of Variable Sites Across Codon Positions for Each the Protein-Coding GenesATP6ATP8COICOIICOIIICYTBND1ND2ND3ND4ND4LND5ND6Sum
Genes (13): MT-CO2, MT-ATP8, MT-ND2, MT-CO1, MT-ND4, MT-ND1, MT-ND6, MT-CYB, MT-ND3, MT-ND5, MT-ND4L, MT-ATP6, MT-CO3
